Paper: PMC12370382
Source: Rummagene, which extracts columns of genes from supplementary tables. Genes are given as human symbols even where the study used another organism, and not in the table's order.

Column: v1.xml-TABLE_3-Gene
Genes (20): ACTA1, ANKRD11, ARID1A, COL1A1, COL2A1, CTNNB1, FOXC2, FREM2, HRAS, MECOM, PIEZO1, PTPN11, RAF1, RIT1, SKIC2, SOS1, SOX9, SUMF1, TPM1, TRRAP
